Gene lists read by software from the paper's tables and supplementary files (Rummagene). Names were converted to human gene symbols, whatever the organism studied; row order is not kept.

Genes (81): CLCA4, UGT1A8, ENTPD5, CEACAM7, VSIG2, NEU4, SDCBP2, LGALS2, MT1F, MS4A12, NR3C2, AQP8, SLC25A34, CAPN9, ABCG2, SI, CA7, ITLN1, SLC9A2, SLC30A10, NR1H4, MMP28, SLC4A4, HSD11B2, PLAC8, HHLA2, FCGBP, CLDN8, GCG, GUCA2A, TSPAN7, XDH, DHRS9, UGT2B15, KLF4, KRT20, HPGD, FABP2, TSPAN1, OTOP2, PKIB, UGT2B17, CA2, CA1, SLC26A2, ANPEP, REP15, SPIB, PCK1, TGFBI, GPT, LRRC19, ADH1C, SCNN1B, MALL, CIDEC, EDN3, GCNT3, CA4, SCIN, CA12, BCAS1, HSD17B2, SLC26A3, MT1G, CLDN23, MT1H, CHGA, SLC17A4, COXFA4L3, CLCA1, TPSG1, LDHD, ITM2C, UGT1A10, AKR1B10, TMEM37, MTHFD1L, TUBAL3, PYY, TRPM6
Column: Datasheet1.CSV--GUCA2B
Caption: Click here for additional data file

Paper: PMC9184445
